Gene lists read by software from the paper's tables and supplementary files (Rummagene). Names were converted to human gene symbols, whatever the organism studied; row order is not kept.

Genes (6): ARID1A, ARID2, CREBBP, EZH2, KMT2A, SMARCA4
Column: Supplementary_material-Suppl.1-s1.xlsx-Sheet1-Chromatin_modifiers

Genes (9): MAP3K7, PDGFRA, PIK3C2B, PIK3CA, PIK3R1, PIK3R2, PTEN, TSC1, TSC2
Column: Supplementary_material-Suppl.1-s1.xlsx-Sheet1-PI3K-Akt_pathway

Genes (8): ERCC2, ERCC5, FANCA, FGFR1, MLH1, MSH2, MSH6, XRCC2
Column: Supplementary_material-Suppl.1-s1.xlsx-Sheet1-DNA_repair

Genes (9): DNMT3A, IDH1, IDH2, KMT2A, KMT2C, KMT2D, SETD2, TET1, TET2
Column: Supplementary_material-Suppl.1-s1.xlsx-Sheet1-Epigenetic_regulator

Paper: PMC11185857
